Paper: PMC9530076
Gene lists read by software from the paper's tables and supplementary files (Rummagene). Names were converted to human gene symbols, whatever the organism studied; row order is not kept.

Column: 12687_2021_541_MOESM2_ESM.docx-0-Name_of_gene_or_genetic_test
Caption: Supplementary file2 (DOCX 23 KB)
Genes (37): AARS1 ACTA2 ALMS1 ANKRD11 ATM ATN1 ATP7B CACNA1S CAPS CBS CHAT COL11A2 DCTN1 ECEL1 FHL1 FTL GDF1 GFAP HSPB3 KAT6B KCNA1 LMNA MT-ATP6 MYH3 NLRP12 PANK2 PARK7 POMT2 RRM2B SCN1A SETX SGCE SMARCA2 SPG11 TCF12 THAP1 ZDHHC9

Column: 12687_2021_541_MOESM2_ESM.docx-0-Name_of_gene_or_genetic_test_1
Caption: Supplementary file2 (DOCX 23 KB)
Genes (33): ACTA1 AR ATP1A3 ATP7A CCDC78 CHRNE CHRNG COL4A3 DDHD1 EGR1 FBN1 FGFR2 FXN GBA1 GCH1 GJB2 GPC3 HSPB8 KLHL9 LITAF MAPT MT-ATP8 MYH8 NOD2 PREPL RET RYR1 SLC1A3 SLC2A1 SPG7 TCOF1 TP63 VPS33B

Column: 12687_2021_541_MOESM2_ESM.docx-0-Name_of_gene_or_genetic_test_2
Caption: Supplementary file2 (DOCX 23 KB)
Genes (33): ACVR2B ATL1 ATRX CDH7 CDKL5 COL4A4 COL4A5 DMPK EFNB1 EGR2 FGFR3 FOXC2 GJB6 IFITM5 MFN2 MLH1 MVK NBAS NF2 NIPBL NODAL PIEZO2 PRKCG SLC16A2 SLC25A4 SLC52A2 SLC5A1 SMAD3 SPR TK2 TPM2 TPM3 WDR45

Column: 12687_2021_541_MOESM2_ESM.docx-0-Name_of_gene_or_genetic_test_3
Caption: Supplementary file2 (DOCX 23 KB)
Genes (27): AFG3L2 C9orf72 CFAP53 CNBP COL11A1 COL4A6 DIS3L2 EP300 FLNA GNAL GNAS IGHMBP2 MADD MSH2 MYO18B NEFL NPHP4 PKD2 PMP22 PTCH1 SLC2A1 SLC52A3 SLC5A7 SRD5A2 TTN WFS1 ZIC3

Column: 12687_2021_541_MOESM2_ESM.docx-0-Name_of_gene_or_genetic_test_4
Caption: Supplementary file2 (DOCX 23 KB)
Genes (25): ACADM ANO3 CACNA1A CFC1 COL2A1 CRELD1 DNAJB6 ERF FGFR3 FKRP GPC6 KBTBD13 LMOD3 MSH6 MYBPC1 NEB OPA1 PNKD SBDS SOD1 SPAST STAC3 TNNT1 TUBB3 YARS1

Column: 12687_2021_541_MOESM2_ESM.docx-0-Name_of_gene_or_genetic_test_5
Caption: Supplementary file2 (DOCX 23 KB)
Genes (22): ARID1B CACNB4 CFL2 CPT2 CYP27A1 DNM2 FA2H GAA KCNJ2 LZTFL1 MECP2 MED12 MYH7 NSD1 OTX2 POLG2 SCN5A SNCA TCF4 TNNT2 UBE3A ZBTB20

Column: 12687_2021_541_MOESM2_ESM.docx-0-Name_of_gene_or_genetic_test_6
Caption: Supplementary file2 (DOCX 23 KB)
Genes (20): CAPN3 CLCN1 DCC FGFR1 GDAP1 HSPB1 MID1 MYH11 NFIX NPHS2 POMT1 RASA1 SDHC SOX9 TH TNNT3 TOR1A UPF3B VCAN ZC4H2
